Paper: PMC11752444
Gene lists read by software from the paper's tables and supplementary files (Rummagene). Names were converted to human gene symbols, whatever the organism studied; row order is not kept.

Column: NIHMS2044636-supplement-2.xlsx-master-Unnamed_1
Genes (257): LARS2 SLC25A13 GAA SLC25A38 LAMP2 TALDO1 GATC TRNT1 BMP6 RPL35 STT3B SLC25A10 SLC2A1 RBSN ALG9 GSS GBA1 CBLIF GSR MTR COX4I1 SEC23B AMACR ALG6 COX16 RPL26 SLC19A2 EPHX1 IVD NPC2 OTC PKLR LIPA RPL11 HMOX1 THAP11 DGAT1 RPS10 DGUOK RAB27A ABCD4 RPS27 PIGT ALG3 TRMU FECH MTRR SLC29A3 AGXT TMPRSS6 PSTPIP1 MMAB RPS17 GATB SLC19A1 ATP6AP2 ALDOA UMPS MVK DPM1 OXA1L SMPD1 NEU1 GCLC BPGM IDUA CLPX DTNBP1 ALAS2 HPS6 MTTP AGA GLB1 HGSNAT AUH AHCY MICOS13 VPS4A SLCO2A1 FDX2 FH RPS19 SAMD9 NPM1 DPM3 RPL35A JAGN1 MMACHC MAN2B2 CLPB FUCA1 BLOC1S3 G6PD NOP10 PHGDH CP RPS28 PGK1 DHFR ABCB7 LMAN1 VPS13A SCARB1 DNAJC19 PCCA CAD EIF6 GNS COG8 ARG1 RNF31 DDOST AK1 RFT1 MANBA SRD5A3 ALG11 HSD3B7 TF HEXB ALG1 COG2 PFKM YARS2 LARS1 RPS7 MMUT GLRX5 MGAT2 PANK2 TSR2 SFXN4 COG6 MPDU1 GGCX GRHPR B4GALT1 NT5C3A ABCD3 PCCB PUS1 TFRC RPL18 TBXAS1 HADHA GALNS CYP7B1 PSAP MMAA NDUFB11 MTHFD1 ALG12 HPS1 DUT MTHFR NAGLU DNAJC21 PEPD ATP7B NUDT15 SLC25A21 DPAGT1 MCOLN1 SARS2 MCFD2 NPC1 VKORC1 HCFC1 CBS AP3B1 STING1 GALT TPI1 NBEAL2 VPS33A RPS26 RPL27 SLC46A1 SGSH NFS1 CUBN ALG8 AMN COG1 GATA1 MMADHC MAN2B1 LYST CTSA RPS20 SLC27A4 CYB5R3 LPIN2 IDS ATP7A SLC7A7 SLC11A2 CYP27A1 RPL5 HSPA9 SLC29A1 ABHD5 ASAH1 ATP6AP1 MT-ATP6 BLOC1S6 APOE HK1 G6PC1 RPS24 RPS15A DKC1 NHP2 RPL15 PIGM LMBRD1 PNPLA2 SLC35A1 AP3D1 UNC13D PGM1 QRSL1 VPS13B ZNF143 OAS1 NBAS GNPTAB CLN3 SLC37A4 POLRMT HOGA1 ARSB TCN2 GUSB PIK3R1 PLA2G4A CYB5A PGM3 ADA HPS5 COX10 VPS45 RPS29 FBXL4 ALG2 G6PC3 UQCRFS1 MPI NAXD SLC35C1 UROS CYCS RINT1 GPI STEAP3 AK2 DGKE
